Source: Rummagene, which extracts columns of genes from supplementary tables. Genes are given as human symbols even where the study used another organism, and not in the table's order.

Genes (9): CALD1 CCR5 EEF1A1 H2BC11 LMNA PPP1R12C SOX2 TSG101 VEGFA
Column: ijms-25-02456.nxml-Table_2-Locus

Paper: PMC10931195
